Paper: PMC5043005 (part 2 of 2)
Source: Rummagene, which extracts columns of genes from supplementary tables. Genes are given as human symbols even where the study used another organism, and not in the table's order.

Column: 204_2016_1761_MOESM13_ESM.xls-Cluster_3B-Unnamed_3
Caption: Supplementary material 13 (XLS 1399 kb)
Genes (1074): SLC25A43, GSS, ERGIC1, ART4, AKR1B10, DEFB1, CDKN3, CFL1, CCNC, TSPAN4, PRSS23, DENND11, HMGCR, CCT3, CKLF, SERPINB8, KCTD5, DALRD3, TTC1, CPSF2, OGFOD1, FLVCR2, EPDR1, LAMTOR1, MSANTD3, PLP2, SLC7A1, TIGAR, AKTIP, UBE2E1, POMP, VAMP5, SYNGR2, MXRA7, GTPBP4, ETF1, SIRAL1, SLC25A46, FASTKD4, YWHAB, PSMA6, GTPBP8, PDCD10, UQCC2, PPP1R13L, CDC123, TMOD3, CPNE2, IPO11, RIOX1, MAPKAPK5, TTL, UBIAD1, MED7, DTNA, TRAPPC4, UBC, RHOQ, METTL5, SGTB, DNAJB2, CALM2, NEDD9, RPL38, ATP6V1B2, ORMDL2, PRKAG1, MRFAP1, MRPS16, EMC3, CSRP1, EXOSC10, CAV2, FOCAD, RNF34, RABAC1, SNX3, LURAP1L, AGO2, NELFE, MYL6, NKAP, EPCAM, EXOSC7, SEC13, RAP2B, SAC3D1, DYNLT1, TXNDC9, UFD1, SLC66A3, PRKCI, TAGLN2, RPS19BP1, TAP1, IFRD2, RACK1, SNRPB, LMNA, IRAK1, PRELID1, PLEKHJ1, PFN1, GMPR, MAD2L2, DDX39A, MICALL1, ZNF143, RPL28, ZNFX1, YKT6, RBPMS2, TMEM106C, WIPI1, VSIG10, NUDT18, DUSP12, LRRC42, MEAK7, GFUS, BBS12, ILK, PODXL, NAP1L4, YDJC, SLC35B2, PPCDC, COMMD5, RBPMS, HEMK2, TMEM69, APEH, EMC7, GNB1, MSN, ACOT9, RSPRY1, MAPKAP1, GLRX3, CAP1, SPMIP4, MR1, RBX1, TRNP1, CHFR, FAM50A, ARL2BP, HARS1, SPPL2A, CARS1, CDC42SE1, TBCB, FYCO1, TP53RK, XK, DNAAF1, DHRS7, TMEM184B, GSN, SMAGP, EMC8, CREB3, AKR1C2, DYNLT2B, LIMD1, PSMD14, CTTN, AKIP1, MAP7D1, CAVIN3, RAB9A, BRD3OS, COMMD2, ZYX, TFG, AGAP1, BMP2, CCT2, ABLIM3, CLIC1, HRCT1, RNF4, TUBB4B, ITPRIPL2, GPN1, MED22, VCP, TUBA1C, PSMA1, SESN3, NABP2, TRAPPC1, SPATS2, SLC61A1, NUDT9, TMEM164, CAPN2, COA7, RP9, SOD2, BRD7, ATP6V1E2, COA8, MED9, PTPMT1, POLR2G, CD151, TES, DFFA, AKIRIN1, ITGA6, CCT7, NCK2, GBP2, GPR180, BID, WTAP, DUSP3, SNF8, TNPO1, NUP93, PHLDA2, VPS33B, MRPL18, MCUB, PSMA4, PPIA, CARMIL1, DCAF4, DTYMK, SCO2, UBE2Q2, BAIAP2L1, STARD3NL, MPHOSPH6, NDUFA9, PSMB4, THAP1, PHB1, TSLIG2, RALB, WWC3, FNTA, TBC1D20, WDR1, HSDL1, GBE1, BLOC1S2, OPTN, FAT1, GNG5, RFX5, MFSD12, SRXN1, DENND5A, TUBG2, FBXO6, GPN2, ZC3HAV1, RTCB, OGFRL1, RNF7, EEF1E1, CYP2C18, MFAP1, VPS72, IL15, H2AZ1, SCRIB, CASP7, MEAF6, KHDRBS3, EGLN1, PCMT1, NACC2, UGT1A6, TNFRSF10A, DRAM2, CNOT7, HAUS1, CARD19, UEVLD, DEGS1, MRPL27, NOP10, ENOPH1, EIF3I, CDK5, TMSB10, LAMB3, POLR2L, EIF2B4, ARF3, DYNLL1, REXO2, UBE2A, DNAAF9, SNAPC3, SLC36A4, CNOT9, CAV1, ANXA5, SMAD2, TRAPPC3, PHPT1, RAB11FIP5, DGKZ, CDC16, RBM3, MRPL47, AKR1C3, BLOC1S4, GLTP, RPLP2, BMAL2, ITPA, TAF13, CDK2AP1, FAS, NINJ1, CALM3, KATNB1, STX3, SLC44A3, TMED9, DHDDS, CIAPIN1, PACSIN2, RTRAF, TNFRSF12A, SPRYD7, MCAT, TIMM22, TBCE, SFN, NAA35, KIAA0930, LYSMD4, TBL2, PRXL2B, PPIC, P4HA2, CCNDBP1, SLC7A6OS, UBXN2A, CDV3, RHOG, RPS6KA1, PDRG1, TMEM50A, CPPED1, NTAN1, SERPINB1, HYLS1, RSRC1, SERTAD3, MAFG, SPX, SNX11, NRAS, RIGI, SFXN3, LRRC59, TRIM65, TUBA4B, SUSD1, C19orf33, MMGT1, HMBS, INO80C, ELOVL5, RHBDF2, COPG2, C1orf226, LYSET, BSG, UBA1, NAT2, RAB24, SSBP1, DYRK2, PALLD, WASF2, LIMA1, VCF1, BTBD10, TMOD2, CENPW, FRK, CYSTM1, SLC9D1, BORCS5, TRIM21, PLS1, CYTH2, TTC39A, TMEM185B, FIBP, SNX24, TUBG1, LIN37, LLPH, AEN, EIF3M, FBXL18, CAP2, TIMM8B, DYNLRB1, ATIC, PCYT1A, AACS, MANBAL, TNIP1, SLC9A6, NAA20, SQOR, ASCC1, NECAP2, DDX20, CCT5, CD58, MRPL52, AP2S1, SGCB, UBE2Z, FDX2, GNA12, TPD52L2, C1orf198, GNAI3, OCIAD2, TOMM34, BPGM, ATP6V0E1, HCCS, AMMECR1, S100A14, GPALPP1, AK1, LSM4, WLS, PDZK1IP1, ARPP19, RPL36, PVR, SLC25A51, SUSD3, C14orf119, ARPC2, PLOD3, RHOA, PYGB, CACUL1, HIF1AN, ATP1B3, AHNAK, GTF2IRD1, RACGAP1, SNN, SLC2A6, PLIN3, DCTN2, CHCHD3, INPP5A, TNFRSF11B, DAXX, PPM1G, TMED3, PCNP, CYB561D1, CKS2, LRRC8E, RTL6, PIK3CB, PSMG3, TEP1, NEU1, SKAP2, MVB12A, TMED2, EXOSC6, RALA, SYPL1, DSTN, RAB11FIP1, SOX4, DOK4, PTGFR, TRIM35, TOMM40L, CDC42SE2, PPP1R35, RTCA, TRIM47, MTFMT, RAB32, ITGB5, BUB3, PI4K2A, MYO5B, ITGB1BP1, STRAP, EIF3K, TRIP4, NQO1, PHF23, PCSK5, FKBP1A, ANXA11, KLHL21, SLBP, PSMD2, CCT6A, MSANTD4, RAB5C, TTC9C, RPRD1A, VIL1, DYM, UBTD2, DBNDD1, FAM53C, MYO1C, VAMP8, BTG3, LZIC, DPH3, MPV17L2, COMMD8, BUD31, PAPSS1, SEC61G, DYNC1H1, UNC119B, TAF9, AIFM2, CBX6, DAPK3, EDF1, MICOS13, BTBD7, ZMAT3, LGALS1, STAM, TPM1, CGRRF1, PRELID2, DCTPP1, SDCBP, ATG101, ACLY, ISG20, FLVCR1, NUP37, TSN, MANF, NAE1, VPS26C, RPL39L, IL18, CKAP4, CASP6, NEDD4L, RIC8A, ENO1, CAPNS1, HIGD1A, CETN2, CTNNAL1, PUSL1, GPX7, SSNA1, BCR, TUBB2A, ADPRS, MRPL49, MISO1, ALDOA, ARF6, NDUFAF5, KLHL12, ARRDC2, RHOF, STXBP1, PSMB5, PBDC1, PGLS, PNRC2, BEX2, UBD, ACTG1, CARM1, SLC35G2, COPS4, ARF4, IRAK2, RAE1, UBE2T, CD63, GCNT3, MMS19, ACTB, ELOVL1, NSMCE2, NIPAL3, MRPL13, MFSD6, TACC1, MANSC1, KCMF1, MRPS12, POLDIP3, BLVRA, PLGRKT, VGLL4, NME6, ACER3, SNX10, SELENOS, RGS19, GMFB, GFPT1, TM4SF1, CD9, TPGS2, TBC1D7, MAP4, CD59, FUNDC1, TSPO, MVP, DOLK, KPNB1, ATP6V0D1, TMBIM1, IFI30, TKT, CEP15, CDR2, PSME3, SMARCAL1, RHOD, TXLNA, SMYD2, DEF8, RHOC, LYRM4, GSKIP, YARS2, F2RL1, CFAP263, STX12, G3BP2, NHSL3, KPNA3, SLFN5, PSMA7, PSPH, CYB5R3, ATG10, JPT1, FDFT1, MTLN, CHMP4B, JOSD1, INHBE, PEX26, MRPS23, PIGC, CRYM, EIF3D, TUBB, LRRC57, CAPN1, HIKESHI, PDCD2, KRT222, P2RX4, YWHAZ, MYL12A, DR1, C8orf48, PNMA1, TRIM56, VAMP3, EXOC2, HERC6, STIP1, LRP10, MGAT4B, C5orf46, CA12, CDYL, ABRACL, ZNF57, SQSTM1, PAQR5, KCTD10, MAP3K20, PARP12, GSR, UXS1, MOB1A, HNRNPAB, MPZL1, CCDC137, DYNC1LI1, FAIM, TUBA4A, EPPK1, EIF4E2, FAM241B, ME1, RAP2A, RASSF3, ANO10, PGP, HAUS2, CDC37, ALG1, TDRD7, TRIB3, SPTAN1, SFT2D2, FBXO25, NMB, SNRPD2, PSMD1, SQLE, MTOR, ATP5MC1, AKR1C1, SELENOM, IL32, GINS3, CNN3, BECN1, DIMT1, VBP1, ZNF541, BLTP2, RABIF, ME2, S100A16, PEA15, ZNF468, NPAS2, ASAP3, TSLIG3A, ZNF670, PDGFA, ATP6V1E1, NUP205, ELOC, MTMR11, TANGO2, DNLZ, TACC2, MED27, PIERCE2, LASP1, PDE12, SNX7, TP53BP2, SWAP70, TTPAL, GLRX2, ATP1A1, NGRN, UBE3C, RRAGC, TIMM29, CDC27, RTN4IP1, NIPA2, EIF4E3, PRDX1, GSDME, SLC38A1, KRAS, AFG2B, DSCC1, NPC1, CYC1, RPL8, DAD1, RBIS, NMNAT1, PDLIM1, APOBEC3F, FBXW11, CRK, SPINT2, CD109, CKAP2, TP53I3, ATP6V0B, TM4SF4, HTATIP2, LCMT1, SH3BGRL3, APOBEC3B, TAF12, GYG1, CUEDC1, CLTA, MAPK1, NICOL1, TTC23, CAPZB, SAP130, MAP1LC3B, STAP2, PGAM5, RAP1GDS1, HSP90AB1, TFRC, RASEF, CITED4, MEX3C, RRP36, GORASP2, UBE2M, KLHL7, ADSL, MRPL10, TIMM44, ASNS, CASK, TSLIG3B, UBQLN1, WDR77, GET1, RSU1, WARS2, CORO1C, ACTR1A, LARP6, DLAT, EIF2B2, COL4A2, GPS2, RRAGD, NFKBIE, MYH9, ESYT1, PGK1, CSTB, WSB2, SPA17, CCDC107, CYP2R1, LGALS4, VPS35, FANCF, PTGR1, PTRH1, SLC20A2, PGAP4, TXNRD1, TYMP, ANXA2, CCT4, SLC25A3, PYCARD, BAG2, STX7, MTFP1, CLTC, MACROH2A1, RRAS, HDX, APPL2, PPP1R2, HMGN4, KPNA2, ITPKC, CFL2, PELO, FUBP1, SPON2, SMARCA4, AVEN, EID2, ZNF557, HPCAL1, ANKRD30BL, TMEM65, GTF2E1, UQCC4, RAB10, MRPL44, PPA1, STK17A, RTL8C, LSM1, MED10, TLCD1, PANX1, PITPNA, SF3B5, CCDC6, ZMPSTE24, RPL27A, UBL4A, KIFBP, AK7, AJUBA, SPSB1, RPS27L, CDK7, CTNNA1, PNKP, CIDEC, BAX, RPS19, GRK5, CEBPG, GPRC5B, ZXDB, NDUFS5, ANKRD29, ZSCAN16, GOLT1B, LACTB, FASTKD5, WDR41, LGALS3, USP22, CHMP4A, TXN, HSPA4, C12orf43, TYMS, PSMD7, CSNK1G1, FADD, TAF1B, ELP3, PSTPIP2, CLN3, ELL3, EMC6, TMEM147, RTL8A, DTD1, GLA, KLF13, KCTD20, ZBTB8A, S100A10, ACTR10, NTMT1, SEC22C, BIK, SGMS2, COMTD1, CLTB, TULP3, APOL3, FADS1, PRR7, SERP2, PEDS1, WDR13, MDFIC, WDR5, SPECC1L, MRPS10, ABLIM1, HRAS, GADD45GIP1, RNF115, UTP11, PRXL2C, TTLL12, SPSB2, PGD, DOK7, CNIH4, RBBP8, NFU1, CDKN1A, MICALL2, C8orf33, PPP1R7, ERICH5, FTH1, ARHGEF18, VRK2, C12orf75, TDP2, STX4, THOC7, PSMD4, EZR, TCP1, CMTM4, CIAO2B, ATP6V1F, VANGL1, ZDHHC2, ATP6V1H, MLLT11, GNB2, EHD4, ACOT7, C1orf216, ARL8B, SLC35C1, FLII, NSDHL, DPYSL2, TMEM11, PSMD10, PJA1, MRPL50, SHROOM3, DNAAF5, TMEM139, YWHAH, NCKAP1, SERAC1, TRAF3, AGFG1, MYL12B, ARL6IP5, FUCA2, XRCC4, ZNF207, BAG3, C1orf122, PSMD9, SLAIN1, FKBP5, ABRAXAS1, PPP4R1, POLR3C, CORO2A, SMIM12, ATL3, ROMO1, TUBA1A, ATG16L1, DYRK4, TAF10, PDCL, PLA2G4C, GPD1L, ARPC1A, ISG15, DHRS7B, CHCHD2, FEZ2, CLIC4, PDSS1, TUBA1B, XPNPEP1, VASP, TRIM32, PPP3CC, CCDC112, C5orf22, USP14, ANKRD27, IP6K3, BBOF1, MPV17, SH3GLB1, MED21, TMEM165, MCU, ATG4A, TAOK3

Column: 204_2016_1761_MOESM13_ESM.xls-Cluster_4-Unnamed_3
Caption: Supplementary material 13 (XLS 1399 kb)
Genes (244): GNAI2, FRY, NDUFA7, NDUFB9, CLDN7, FBXL15, MOB3B, SYNE4, DLST, KDM4A, MRPL12, ALKBH6, MPZ, UBXN2B, ACOT4, SLC51B, FAM174B, NIPSNAP3A, SLC25A33, LSS, RAB3B, NAT2, SLC67A1, ENDOG, GET3, GFRA1, ANXA13, PGM2, MED31, KDELR3, MXD4, HSD3B7, ARHGEF37, RETREG3, GPR37, MYO1D, MIF4GD, ZFYVE21, PRSS3, YIF1A, SERHL2, COCH, SLPI, COL9A3, RTP3, SCAND1, PLA2G12B, TBX15, MARVELD2, ANTKMT, RNPEP, AP1S1, PRAP1, ANXA6, IDI1, EBP, P2RY2, NAXE, RAB8A, SIRT4, GON7, SNAPIN, HACL1, ST6GALNAC2, HMGCS1, CXCL10, PRXL2A, SULT1B1, TMEM70, PTK6, HES6, MEIG1, CYP27C1, ELAVL1, IFIT3, NUPR1, FAHD1, FDPS, PAGE4, FAM124B, ISM1, ACTR5, SPTSSA, CYB5B, COPZ2, PDP2, IFI27L1, ACSS2, TMEM140, ERG28, OAZ2, FGFR2, MARVELD3, SYT17, VRK3, CD99, TMEM97, MVD, PPP1CA, TMEM223, PALMD, SOWAHA, ADAMTS17, MPG, MAD1L1, HERPUD2, IL20RB, KCTD1, H1-0, TIMM10B, FDXR, RAMP1, MRPL23, LAMP2, SHMT1, SLC17A5, PPDPF, TMEM177, ELOVL6, ACSM1, SLC66A1, CYP51A1, COPE, LRRC31, CDS1, NINJ2, TREX1, GALK1, SPRR3, CLDN15, ALDH1B1, MSMO1, RPUSD3, PIR, TSC2, KRTCAP3, TPGS1, PERP, P2RX7, POLD2, KANK2, SLC25A1, PHB2, EPHA1, NPC2, H4C3, LITAF, PRSS8, SRR, ANGPTL7, HYAL3, SNORC, TAS2R30, FANCA, TTC7B, SAYSD1, SPAG4, RHOU, MID1IP1, CHCHD5, STARD10, ADIRF, SCD, GAL3ST1, GPI, C9orf152, FADS2, MPP1, TMEM135, HS1BP3, ACAT2, IL22RA1, GPR153, BAD, FGGY, ANKRD39, TRIOBP, POLE2, KIR2DL3, PSTK, CCDC85C, MRPS18B, MARCHF2, ATP5F1D, PPP1R16A, CERK, LRRC20, MESP1, RTP4, CYP4F22, C17orf58, TMEM45B, LPIN1, TWF2, ARRDC4, GCK, RSAD2, SLC28A1, CRYAA, EEF1A2, QPRT, FBXO2, NKD2, PCSK9, RHBDD2, SPP1, SLC50A1, HSD3B1, RFC2, SPRR1A, CCNG2, PIK3IP1, GUCA2B, DDAH2, AKR1A1, MND1, PEPD, BSPRY, FGF21, SLC15A1, ANKRD9, CYFIP2, GPAM, ESPN, LPIN2, EPS15L1, MRPL38, GLMP, FAM13C, KLHL34, NDUFS8, FRAT2, RHNO1, SLC25A10, HAS3, DHCR7, DCX, BIN1, BAAT, TSPAN1, RAC3, EMP1, INSIG1, PDCD4

Column: 204_2016_1761_MOESM13_ESM.xls-Outlier-Unnamed_3
Caption: Supplementary material 13 (XLS 1399 kb)
Genes (9): SULT1C2, ACADL, NCKAP5, TIPARP, GDA, ADAT2, MAFF, TDO2, ORM2

Column: 204_2016_1761_MOESM15_ESM.xls-Mature_liver_funcitons_human-Unnamed_1
Caption: Supplementary material 15 (XLS 60 kb)
Genes (15): LPA, PPARGC1A, FOS, EGR2, LGSN, CYP26A1, GADD45G, HMGCS2, G6PC1, PCK1, SLC13A5, EGR1, SLC38A4, ABCA8, MBL2

Column: 204_2016_1761_MOESM15_ESM.xls-Inflammation-RNAproc_human-Unnamed_1
Caption: Supplementary material 15 (XLS 60 kb)
Genes (14): GLIPR1, FAM216A, ODC1, NME1, RRS1, PDCD2L, PAK1IP1, LCN2, BIRC3, NOP16, ARL14, MTHFD1L, COXFA4L3, CLGN

Column: 204_2016_1761_MOESM15_ESM.xls-Migration-CellCycle_human-Unnamed_1
Caption: Supplementary material 15 (XLS 60 kb)
Genes (15): PHLDA2, TRNP1, CXCL6, PALLD, CCL20, FADS1, APOBEC3B, EPPK1, ANKRD1, UBD, ASNS, SOD2, SFN, CAV1, ANXA2

Column: 204_2016_1761_MOESM15_ESM.xls-Cholesterol_metab_human-Unnamed_1
Caption: Supplementary material 15 (XLS 60 kb)
Genes (14): IDI1, MPZ, HSD3B7, FDPS, TMEM45B, FADS2, HMGCS1, H4C3, EMP1, VRK3, PIR, PRSS8, RTP3, TIMM10B

Column: 204_2016_1761_MOESM17_ESM.xlsx-Q_1-Unnamed_1; 204_2016_1761_MOESM16_ESM.xls-Q1_Mc-Unnamed_1
Caption: Supplementary material 17 (XLSX 89 kb)
Genes (259): ACTL6A, SNAPC1, UBD, ANXA5, MPHOSPH10, GTF2F2, EEF1E1, DNAJC10, MYH9, LTV1, CSTB, LURAP1L, RRAS2, BAG2, CLIC4, BAX, S100A16, DAPK2, IPO4, ANKRD1, FHL2, TAF1D, RPF2, KLF13, CCT5, PSPH, EXOSC10, DDX27, ZMAT3, PFN1, RHOQ, ITGAV, ATP1B3, SNRPD1, NARS1, MZT1, DR1, VASP, NOL8, ABCE1, ARPC2, PROCR, MPHOSPH6, RIC8A, CBR3, PRPS1, CD9, PRDM4, YWHAG, PEA15, KPNA4, DHX15, AKAP12, GAR1, ETF1, PBDC1, RCC2, RTCB, DNAJC2, ITGA6, SNX10, GNAI3, CEP83, TMEM165, GNL3, PLK2, PUS1, JPT1, ESF1, TSR1, SFPQ, NAE1, VCL, KHDRBS3, GNG12, PPL, UTP20, UPP1, MAT2A, AIMP1, CDK4, DDX21, PSMD7, TNFAIP3, TGM2, TUBB, STAM, S100A10, RAE1, MITD1, RARS1, INTS13, UTP18, CXCL1, SEH1L, P4HA2, GTPBP4, NUCLEOLIN, PRKCI, ASNS, FAM216A, TNPO1, DYNC1LI1, ABCB1, STX12, NUP160, UBE2M, RHOC, WDR75, LYAR, ZNHIT6, PRMT3, KPNB1, SNRPB2, SLC7A11, E2F5, TIPIN, ACTN1, PUS7, SOX4, WEE1, PRMT5, ITGB1BP1, TMEM87B, CCL2, NIFK, FLVCR1, MYBBP1A, ARL2BP, CAPN2, CCT6A, ENDOD1, TMEM43, NABP1, WDR43, TCEAL9, CCT7, UTP4, PTRH1, NRAS, DPH5, EGLN1, CCDC86, PAK1IP1, CORO1C, AJUBA, UBE2D1, POLR1C, TRIB3, EIF6, RRS1, YARS2, ZNF593, CRLF3, ATR, ERO1A, BAZ1A, DKC1, NGDN, BTBD10, SRFBP1, TPM1, SYNCRIP, MYL12B, EZR, RALA, CLIC1, HNRNPAB, HAUS6, MAK16, PNO1, ABRACL, HSPB8, MAP7D1, LRRC59, UTP11, FTSJ3, CPSF6, NLN, EIF3D, TOMM22, MAPKAPK5, AGO2, RAB24, ARF4, CFL2, HELLS, TRMT10C, TMEM184B, S100A6, GMFB, VBP1, ADSL, ANXA2, PTPN12, STX3, GNA13, ITPKC, SCRIB, TJP1, PDE12, POLR2D, MTMR11, GNL2, FADS3, DDX39A, SANBR, MED10, EIF2B2, RNF4, YBX3, UBE2Q2, TNFRSF12A, RABIF, CDR2, CCT2, GLMN, ACOT9, ACTR3, CKLF, NIP7, TBCB, PGD, EHD4, RSU1, IQGAP1, DNAAF5, TES, ILK, TPM4, NOP2, FKBP1A, LRRC42, EIF2B3, PLIN3, TMOD3, GLA, TMEM65, DDX1, RRAS, CCT8, CDKN1A, ARL6IP5, DSTN, MED21, SURF2, MICALL1, UCK2, RETREG1, DCAF13, PUM3, SUGT1, WDR3, TUFT1, ANXA3, SF3B5, EIF4EBP1, YRDC, RRP15

Column: 204_2016_1761_MOESM17_ESM.xlsx-Q_2-Unnamed_1; 204_2016_1761_MOESM16_ESM.xls-Q2_Mc-Unnamed_1
Caption: Supplementary material 17 (XLSX 89 kb)
Genes (23): MGLL, AKR1C2, FADS1, ATP8B1, TLCD2, MYO6, IL18, CUTC, RARRES1, DNAJB11, BMP2, JADE1, FKBP14, IL15RA, L3HYPDH, AKR1C1, MTFP1, INHBE, FADS2, SPNS2, RTP3, AKR1C3, CYP2C18

Column: 204_2016_1761_MOESM17_ESM.xlsx-Q_3-Unnamed_1; 204_2016_1761_MOESM16_ESM.xls-Q3_Mc-Unnamed_1
Caption: Supplementary material 17 (XLSX 89 kb)
Genes (225): AKR1D1, CD5L, GHR, RDH16, CCND1, PROS1, GALM, FBXO21, ST6GAL1, BCKDHB, THRSP, MLXIPL, PCTP, CMBL, GLYAT, TBC1D2B, MAFB, LRP1, TFR2, SLC6A13, RGN, TTC36, ABCB4, F5, SUCNR1, ABCG2, MCEE, ANGPTL3, ABCG5, AMDHD1, LECT2, DPYD, CA5A, GADD45G, NDRG2, ADH1C, DBT, AFM, UPB1, ABHD15, SLC17A1, MLYCD, G6PC1, PXMP2, ID2, DMGDH, CYP3A43, SUOX, OTC, SERPINF2, SHFL, F13B, RNASE4, ABCC6, PPARA, CTH, AASS, FBP1, GYS2, ACAA1, SULT2A1, TCEA3, HAAO, CPT2, ALDH8A1, ASPA, FTCD, LPCAT3, FOS, NR1I3, NAT8, KCNN2, FAH, GREM2, SLC22A7, TST, SLCO2B1, TBX3, ABCG8, ARRDC3, ADGRA3, BHMT2, F7, SEMA4G, GSTZ1, PBLD, SDC2, NIPSNAP1, PDE3B, SLC2A9, AGTR1, CYP2C8, ACOX1, ABAT, MASP2, CYP2C19, ADH1B, SLCO1B3, SEC14L4, ALAD, IGFBP4, GPLD1, CYP1A2, PANK1, EXPH5, PCK1, FCGRT, SDS, GCDH, DHRS1, PIPOX, SERPIND1, SLC2A2, SLC23A1, GSTM4, C5, HNMT, BDH2, GALT, OAT, TMEM53, MREG, HSDL2, HES1, TIPE1, GCKR, HAGH, ANTXR2, FCGR2B, TLCD4, C8B, SHMT1, PRODH2, ACSM5, ENPP3, SGK2, GRHPR, ENPEP, ONECUT1, CPT1A, ZFP36, PROZ, CD1D, ADH4, GLYCTK, KMO, RMDN2, MERTK, EHHADH, HAO1, ALDH4A1, KLB, MMUT, ACADSB, ATOSA, BTD, SLC30A10, ALKBH7, HIBADH, PEX11G, SEC14L2, SLCO1B1, COL18A1, SLC25A20, SLC27A2, GAMT, HPD, BPHL, NR0B2, DDO, CDKN2C, DIO1, NR5A2, CES2, IVD, CYP4V2, ADSS1, SLC16A2, CRYL1, ACSL5, CYP4A11, FAM20A, DCXR, LCAT, ANGPTL8, C8A, PTMS, GJB1, RDH10, CSAD, MBL2, GNMT, ALDH5A1, ABCA1, PECR, F8, DPYS, MAOB, SREBF1, MAT1A, SLC25A15, SERPINA6, CPN1, GATM, CROT, PHYH, IGF1, AGXT, KLKB1, CFH, HMGCS2, HAMP, BAAT, GCHFR, ADH1A, GLS2, SLC10A1, AKR1C4, INHBC, GRAMD1C, TP53INP2, EGR1, SLC47A1, HLF, HJV

Column: 204_2016_1761_MOESM17_ESM.xlsx-Q_4-Unnamed_1; 204_2016_1761_MOESM16_ESM.xls-Q4_Mc-Unnamed_1
Caption: Supplementary material 17 (XLSX 89 kb)
Genes (19): CSRNP1, GPT2, FST, NID1, ABCA5, CD14, COBLL1, KCNJ8, SULT1E1, PMM1, P4HA1, NUCKS1, BHLHE40, NAT8, CYP26A1, IGFBP1, ANGPTL4, ANKRD37, DNAJB1

Column: 204_2016_1761_MOESM16_ESM.xls-Q1_S-Unnamed_1
Caption: Supplementary material 16 (XLS 170 kb)
Genes (105): RHOQ, FKBP1A, MED21, DDIT4, RAE1, TUBB, VASP, GTF2E1, ASNS, UBE2T, YBX3, ADSL, RHOC, TPM4, MED10, SF3B5, ANXA5, EIF4EBP1, PSMD7, RPF2, MED31, CDK4, UGDH, UQCC2, PEA15, ARG2, YRDC, UPP1, POLR2H, PLIN3, UCK2, AKR1B10, ZNF593, ACOT9, TPM1, DCAF13, STAM, GLA, AJUBA, RPL8, PGD, DR1, E2F5, GNL3, TES, BAX, S100A6, CKLF, AGO2, S100A10, CSTB, NRAS, DDX39A, CDKN1A, POLR1C, PDLIM1, NIFK, NUDT18, BAG3, SNRPD1, PTRH1, NGDN, ARL6IP5, APRT, PSPH, P4HA2, DSTN, BTBD10, PFN1, PSMD8, RRAS, TMEM11, ARL2BP, ITGB1BP1, CLIC1, GAR1, ANXA2, TIPIN, BLOC1S4, TNFRSF12A, GDE1, STX3, ACTR3, EIF6, RRS1, KLF13, TOMM22, VPS37C, NIP7, TUFT1, BAG2, IMP4, DDX21, ITPKC, CCDC86, ABRACL, TWF2, TRIB3, EEF1E1, POLR2D, PBDC1, PROCR, SOX4, CBR3, UTP18

Column: 204_2016_1761_MOESM16_ESM.xls-Q2_S-Unnamed_1
Caption: Supplementary material 16 (XLS 170 kb)
Genes (14): RTP3, IL15RA, HMGCS1, DAGLB, TUBB2A, TLCD2, HSD3B7, INHBE, XPOT, MRPL18, FADS1, BMP2, MTFP1, ACAT2

Column: 204_2016_1761_MOESM16_ESM.xls-Q3_S-Unnamed_1
Caption: Supplementary material 16 (XLS 170 kb)
Genes (129): ARRDC3, C5, IGF1, PDE3B, AKR1D1, F5, CD5L, CYP4A11, SLC2A2, SULT2A1, GSAP, AMDHD1, PAN2, DPYD, NR0B2, SLC25A15, FCGR2B, SLC2A9, SLC47A1, TLCD4, SDC2, BACH2, GPLD1, ENPEP, FOXA1, PROS1, CHDH, GHR, ADGRA3, DNASE1L3, DAPK1, TBX3, MREG, ADH4, PCK1, OAT, ACADSB, PCCA, IQGAP2, SERPIND1, RMDN2, MBL2, BHMT2, EXPH5, PSD3, ABCC6, MTARC1, HNMT, CYP4V2, GLS2, SLCO1B1, GRAMD1C, KLKB1, GYS2, CYP3A43, FBXO21, ATOSA, PECR, SHFL, SLC16A2, DOCK4, SLC30A10, PRSS53, MLXIPL, COL18A1, SLCO2B1, OIT3, ABCB4, MERTK, IVD, PPARA, AOX1, EHHADH, TTC17, KLB, EGR1, SLC17A3, ABCG5, C8A, ALDH8A1, DBT, FAM20A, CPT1A, PSIP1, HAO1, ABCA8, GCKR, LRP1, NR5A2, F8, G6PC1, CROT, ACBD5, KMO, SEC14L4, HJV, ABHD15, ABAT, GLYCTK, PANK1, SLC17A1, HSDL2, KCNN2, PBLD, F9, MMUT, SLCO1B3, CYP3A5, CYP2J2, RBL2, DPYS, CPT2, ANTXR2, NAT8, SLC10A1, SLC25A20, ACSM5, BTD, ALDH5A1, SEMA4G, MAOB, HLF, HMGCS2, DMD, CD1D, SLC38A4, FCHSD2, AGTR1, SUCNR1

Column: 204_2016_1761_MOESM16_ESM.xls-Q4_S-Unnamed_1
Caption: Supplementary material 16 (XLS 170 kb)
Genes (22): RND3, REL, CD14, NID1, SULT1E1, CLDN14, KLHL24, BHLHE40, NFKBIZ, KLHL15, FST, JUNB, KCNJ8, REV1, CYP26A1, MYOM1, P4HA1, MORC3, IGFBP1, ANKRD37, CCN2, TCIM
